Source: Rummagene, which extracts columns of genes from supplementary tables. Genes are given as human symbols even where the study used another organism, and not in the table's order.

Genes (11): CCL26, CCL28, CCL5, CXCL10, CXCL2, CXCL6, GAPDH, IL15, IL6, ITGB3, PTEN
Column: etm-07-06-1708.pdf-0-Gene

Paper: PMC4043581
